Paper: PMC9306798 (part 2 of 3)
Source: Rummagene, which extracts columns of genes from supplementary tables. Genes are given as human symbols even where the study used another organism, and not in the table's order.

Column: MDS-37-1004-s014.xlsx-A-SUPPL_TABLE_3A_Proteins_detected_in_the_study_Quantitative_measures_of_controls_andG2019S_carriers_and_expressed_as_Log2
Caption: Table S3  Click here for additional data file
Genes (2260): AARS1, ABCC4, ABCD3, ABCE1, ABCF1, ABHD10, ABHD11, ABHD14B, ABHD16A, ABI1, ABRACL, ABRAXAS2, ACAA2, ACAD9, ACADM, ACADS, ACADSB, ACADVL, ACAP1, ACAP2, ACAT1, ACAT2, ACBD3, ACIN1, ACLY, ACO1, ACO2, ACOT13, ACOT7, ACOT9, ACOX1, ACP1, ACSF3, ACSL1, ACSL4, ACSL5, ACSS1, ACSS2, ACTBL2, ACTL6A, ACTN1, ACTN4, ACTR10, ACTR1A, ACTR2, ACTR3, ADA, ADA2, ADAM10, ADAR, ADCY6, ADD1, ADD3, ADH5, ADISSP, ADK, ADPRH, ADRM1, ADSL, ADSS2, AFG3L2, AGA, AGAP2, AGFG1, AGK, AGL, AGPS, AGTRAP, AHCY, AHNAK, AHSA1, AHSG, AIF1, AIFM1, AIMP1, AIMP2, AIP, AK1, AK2, AK3, AKAP13, AKAP19, AKR1A1, AKR1B1, AKT2, ALAD, ALDH16A1, ALDH1A1, ALDH1B1, ALDH2, ALDH3A2, ALDH4A1, ALDH6A1, ALDH9A1, ALDOA, ALDOC, ALG1, ALOX12, ALOX5AP, ALYREF, AMBP, AMPD2, AMPD3, ANK1, ANKFY1, ANKRD13A, ANKRD44, ANO10, ANO6, ANP32A, ANP32B, ANP32E, ANXA1, ANXA11, ANXA3, ANXA4, ANXA5, ANXA6, ANXA7, AP1B1, AP1G1, AP1M1, AP1S1, AP1S2, AP2A1, AP2A2, AP2B1, AP2M1, AP3B1, AP3D1, AP3M1, APBB1IP, APEH, APEX1, API5, APMAP, APOA1, APOA2, APOB, APOBEC3G, APOBR, APOC1, APOE, APOH, APP, APPL2, APRT, ARAP1, ARCN1, ARF4, ARF5, ARF6, ARFGEF1, ARFIP1, ARHGAP1, ARHGAP10, ARHGAP17, ARHGAP18, ARHGAP25, ARHGAP4, ARHGAP45, ARHGAP6, ARHGDIA, ARHGDIB, ARHGEF1, ARHGEF12, ARHGEF2, ARHGEF6, ARHGEF7, ARL1, ARL6IP1, ARL6IP5, ARL8B, ARMC10, ARMC6, ARMH3, ARPC1A, ARPC1B, ARPC2, ARPC3, ARPC4, ARPC5, ARPC5L, ARRB1, ASAH1, ASAP1, ASAP2, ASL, ASMTL, ASPH, ASRGL1, ATE1, ATG3, ATG4B, ATIC, ATL1, ATL3, ATM, ATP11B, ATP1A1, ATP1B3, ATP2A2, ATP2A3, ATP2B4, ATP5F1A, ATP5F1B, ATP5F1C, ATP5F1D, ATP5IF1, ATP5ME, ATP5MG, ATP5MJ, ATP5MK, ATP5PB, ATP5PD, ATP5PF, ATP5PO, ATP6V0A1, ATP6V0A2, ATP6V0D1, ATP6V1A, ATP6V1B2, ATP6V1C1, ATP6V1D, ATP6V1E1, ATP6V1F, ATP6V1G1, ATP6V1H, ATP8A1, ATXN10, B2M, BABAM1, BAG5, BAG6, BANF1, BANK1, BASP1, BAX, BAZ1B, BCAP31, BCAT2, BCL2L1, BET1, BICD2, BID, BIN1, BIN2, BKGD, BLMH, BLOC1S1, BLVRA, BLVRB, BNIP2, BOLA2, BPNT1, BPNT2, BRD10, BRK1, BROX, BSG, BST1, BTK, BUD31, BZW1, BZW2, C1QBP, C1orf116, C2CD2L, C3, CA1, CA13, CA2, CAB39, CACYBP, CAD, CALCOCO1, CALD1, CALR, CALU, CAMK1, CAMK2D, CAMK2G, CAND1, CANX, CAPG, CAPN1, CAPN2, CAPNS1, CAPRIN1, CAPZA1, CAPZA2, CAPZB, CARS1, CASP1, CASP10, CASP3, CASP4, CASP6, CASP8, CASS4, CAST, CAT, CAVIN2, CBL, CBR1, CBX1, CBX3, CCAR1, CCAR2, CCDC6, CCDC88B, CCDC93, CCL5, CCNY, CCS, CCT2, CCT3, CCT4, CCT5, CCT6A, CCT7, CCT8, CD109, CD14, CD151, CD226, CD2AP, CD36, CD3E, CD4, CD44, CD46, CD47, CD48, CD55, CD74, CD84, CD9, CDC37, CDC42, CDC42BPB, CDC50A, CDK5RAP3, CDKN2D, CDS2, CDV3, CELF2, CEP170, CERS2, CES1, CFAP20, CFB, CFL1, CHCHD3, CHID1, CHKB, CHMP2A, CHMP4A, CHMP4B, CHMP5, CHORDC1, CHP1, CIRBP, CISD2, CKAP4, CKAP5, CLASP1, CLC, CLEC1B, CLIC1, CLIC4, CLINT1, CLIP1, CLIP2, CLPP, CLTA, CLTB, CLTC, CLU, CMAS, CMIP, CMPK1, CMTM5, CMTM6, CNDP2, CNN2, CNOT1, CNP, CNPY2, CNPY3, CNST, COA3, COASY, COLGALT1, COMMD1, COMT, COPA, COPB1, COPB2, COPE, COPG1, COPG2, COPS2, COPS3, COPS4, COPS6, COPS7A, COPS8, COPZ1, CORO1A, CORO1B, CORO1C, CORO7, COTL1, COX4I1, COX5A, COX5B, COX6B1, COX6C, COX7A2, COX7A2L, COX7B, COX7C, COXFA4, CPNE1, CPNE3, CPOX, CPPED1, CPSF6, CPSF7, CPT1A, CPT2, CPVL, CRAT, CRIP1, CRK, CRKL, CRLF3, CRTAP, CRYL1, CRYZ, CS, CSDE1, CSE1L, CSK, CSNK2A2, CSNK2B, CSRP1, CSTB, CTBP1, CTNNBL1, CTPS1, CTSA, CTSB, CTSC, CTSD, CTSG, CTSS, CTSW, CTSZ, CTTN, CUL2, CUL3, CUTA, CYB5B, CYB5R1, CYB5R3, CYBB, CYC1, CYCS, CYFIP1, CYFIP2, CYRIB, CZIB, DAAM1, DAB2, DAG1, DAP, DAPP1, DARS1, DAZAP1, DBI, DBN1, DBNL, DBT, DCPH1, DCPS, DCTD, DCTN1, DCTN2, DCTN3, DCTN4, DCTN5, DCUN1D1, DCXR, DDAH2, DDB1, DDOST, DDRGK1, DDX1, DDX17, DDX18, DDX23, DDX39A, DDX39B, DDX46, DDX5, DDX6, DECR1, DEF6, DEK, DENND3, DENND4C, DENR, DERA, DGKA, DGKZ, DGLUCY, DHRS4, DHRS7, DHRS7B, DHX15, DHX9, DIABLO, DIAPH1, DLAT, DLD, DLST, DMTN, DNAJA1, DNAJA2, DNAJB1, DNAJB11, DNAJB2, DNAJC10, DNAJC13, DNAJC3, DNAJC7, DNAJC8, DNAJC9, DNM1, DNM1L, DNM2, DNM3, DNPEP, DOCK10, DOCK11, DOCK2, DOCK8, DOK1, DOK2, DOK3, DPM1, DPP3, DPP7, DPY30, DPYD, DPYSL2, DRG1, DRG2, DSTN, DTD1, DTX3L, DTYMK, DUSP3, DUT, DYNC1H1, DYNC1LI1, DYNLL2, ECE1, ECH1, ECHDC1, ECHS1, ECI1, ECI2, ECPAS, EDC4, EEA1, EEF1B2, EEF1D, EEF1E1, EEF1G, EEF2, EEFSEC, EFEMP1, EFHD2, EFTUD2, EGF, EHBP1L1, EHD1, EHD3, EHD4, EIF1, EIF2A, EIF2AK2, EIF2B1, EIF2S1, EIF2S2, EIF3A, EIF3B, EIF3D, EIF3E, EIF3F, EIF3G, EIF3H, EIF3I, EIF3J, EIF3K, EIF3L, EIF3M, EIF4A1, EIF4A2, EIF4A3, EIF4B, EIF4E, EIF4G1, EIF4G2, EIF4G3, EIF4H, EIF5, EIF5B, EIF6, ELANE, ELAVL1, ELMO1, ELOB, ELOC, ELOVL7, EMC1, EMC2, EMD, EMILIN1, EML2, EML3, EML4, ENDOD1, ENO1, ENO2, ENOPH1, ENPP4, EPB41, EPHX2, EPRS1, EPS15, EPS15L1, ERAP1, ERBIN, ERGIC1, ERH, ERLIN1, ERLIN2, ERO1A, ERP29, ERP44, ESAM, ESD, ESYT1, ESYT2, ETF1, ETFA, ETFB, ETFDH, ETHE1, EVI2B, EVL, EWSR1, EXOC1, EXOC3L4, EXOC4, EXOC5, EXOC7, EXOC8, EXOSC7, EZR, F11R, F13A1, F5, FABP5, FAF1, FAF2, FAH, FAM114A2, FAM120A, FAM162A, FARSA, FARSB, FASN, FBL, FBP1, FCER1G, FCN1, FDPS, FEN1, FERMT3, FES, FGA, FGB, FGD3, FGFR1OP2, FGG, FGR, FH, FHIP2A, FHL1, FHOD1, FIS1, FKBP15, FKBP1A, FKBP2, FKBP3, FKBP4, FKBP5, FKBP8, FLII, FLNA, FLNB, FLOT1, FLOT2, FMNL1, FMR1, FN1, FN3K, FN3KRP, FNBP1, FNTA, FRMD4B, FRYL, FSTL1, FTH1, FTL, FUBP1, FUT8, FXN, FXR1, FYB1, FYN, G3BP1, G6PD, GABPA, GAK, GALK1, GALK2, GALM, GANAB, GAPDH, GAPVD1, GAR1, GART, GAS2L1, GATD1, GBE1, GBF1, GBP1, GBP2, GC, GCA, GCDH, GCLM, GCN1, GDI1, GDI2, GET3, GFPT1, GFUS, GGA1, GGACT, GGCT, GGH, GID8, GIGYF2, GIMAP1, GIMAP4, GIMAP7, GIMAP8, GIT1, GIT2, GK2, GLB1, GLG1, GLIPR2, GLO1, GLOD4, GLRX, GLRX3, GLRX5, GLS, GLTP, GLYR1, GM2A, GMFB, GMFG, GMPPA, GMPPB, GMPR, GMPR2, GMPS, GNA13, GNAI2, GNAI3, GNAQ, GNAS, GNAZ, GNB1, GNB2, GNB4, GNB5, GNL1, GNLY, GNS, GOLGA3, GOLGB1, GOT1, GOT2, GP1BA, GP1BB, GP5, GP6, GP9, GPD1L, GPD2, GPI, GPS1, GPSM3, GPX1, GPX4, GRAP2, GRB2, GRHPR, GRIPAP1, GRK2, GRPEL1, GSDMD, GSR, GSS, GSTK1, GSTM1, GSTM2, GSTM3, GSTO1, GSTP1, GTF2I, GTPBP1, GTPBP2, GUCY1A1, GUCY1B1, GUSB, GYG1, GYS1, GZMA, GZMH, H1-10, H1-2, H1-3, H1-4, H1-5, H2AX, H3-3A, H4C1, HACD3, HACD4, HADH, HADHA, HADHB, HAGH, HARS1, HBA1, HBB, HBD, HBS1L, HCFC1, HCK, HCLS1, HDAC1, HDAC6, HDDC3, HDGF, HDHD2, HEATR5B, HEBP1, HEBP2, HECTD3, HEXA, HEXB, HGH1, HGS, HIBADH, HIBCH, HIF1AN, HINT1, HINT2, HINT3, HK1, HK3, HLA-A, HLA-B, HLA-C, HLA-DPA1, HLA-DRA, HLA-E, HLA-F, HMGA1, HMGB2, HMGCL, HMGN4, HNRNPA0, HNRNPA2B1, HNRNPA3, HNRNPAB, HNRNPD, HNRNPDL, HNRNPF, HNRNPH1, HNRNPH2, HNRNPH3, HNRNPL, HNRNPM, HNRNPR, HNRNPU, HNRNPUL1, HNRNPUL2, HOOK3, HP, HP1BP3, HPRT1, HPSE, HRG, HSD17B10, HSD17B11, HSD17B12, HSD17B4, HSD17B8, HSDL1, HSDL2, HSP90AA1, HSP90AB1, HSP90B1, HSPA4, HSPA5, HSPA8, HSPA9, HSPB1, HSPD1, HSPE1, HSPH1, HTATIP2, HTT, HUWE1, HYOU1, IAH1, IARS1, IARS2, IBA57, ICAM2, ICAM3, IDE, IDH1, IDH2, IDH3A, IDH3B, IFI16, IFI30, IFI35, IGF2R, IGL, IKBKB, IKBKG, IL16, ILF2, ILF3, ILK, ILKAP, IMMT, IMPA1, IMPDH2, INF2, INPP4B, INPP5B, INPP5D, INPP5K, INPPL1, IPO5, IPO7, IPO9, IQGAP1, IQGAP2, IRAG1, IRAK3, ISG20, ISOC1, IST1, ITGA2, ITGA2B, ITGA6, ITGAL, ITGAM, ITGB1, ITGB2, ITGB3, ITGB5, ITIH4, ITPA, ITPR1, ITPR2, ITSN2, IVD, JAGN1, JAK1, JAK3, JAM3, KALRN, KARS1, KCNAB2, KCTD12, KGD4, KHDRBS1, KHSRP, KIAA0513, KIF13B, KIF2A, KIF5B, KLC1, KMT2A, KPNA1, KPNA3, KPNA4, KPNB1, KTN1, KYAT3, LACTB, LAMP1, LAMP2, LAMTOR1, LAMTOR2, LAMTOR5, LANCL1, LAP3, LARP1, LARS1, LASP1, LBR, LCK, LCP1, LCP2, LDHA, LDHB, LDLRAP1, LGALS1, LGALS3, LGALS3BP, LGALS8, LGALSL, LIMA1, LIMS1, LMAN1, LMAN2, LMNA, LMNB1, LMNB2, LNPEP, LONP1, LPCAT1, LPCAT3, LPXN, LRBA, LRCH4, LRPPRC, LRRC47, LRRC57, LRRC59, LRRC8D, LRRFIP1, LRRFIP2, LSM2, LSM3, LSM8, LSP1, LTA4H, LTBP1, LUC7L2, LUC7L3, LY6G6F, LYN, LYPLA1, LYPLA2, LYPLAL1, LYST, LYZ, LZIC, M6PR, MACF1, MACROH2A1, MADD, MAGED2, MAGT1, MAN2A1, MAN2A2, MAN2B1, MANF, MAOB, MAP1S, MAP2K1, MAP2K2, MAP2K3, MAP2K4, MAP4, MAP4K2, MAPK1, MAPK14, MAPK3, MAPKAPK2, MAPKAPK3, MAPRE1, MAPRE2, MAT2A, MAT2B, MATR3, MAVS, MCCC2, MCM2, MCM7, MCTS1, MCU, MDH1, MDH2, ME1, ME2, MECP2, MESD, METAP1, METAP2, MFN2, MGLL, MGST3, MICAL1, MICOS13, MICU1, MIF, MINDY1, MIX23, MLEC, MMRN1, MMS19, MMUT, MNDA, MOB2, MOB4, MOGS, MOSPD2, MPI, MPO, MPP1, MPRIP, MPST, MPV17, MRE11, MRI1, MRPL12, MRPL49, MRPL9, MRPS27, MSH2, MSI2, MSN, MT-CO2, MTA2, MTAP, MTCH2, MTDH, MTHFD1, MTMR12, MTOR, MTPN, MTREX, MTSS1, MVP, MYCBP, MYDGF, MYG1, MYH9, MYL6, MYL9, MYLK, MYO18A, MYO1C, MYO1F, MYO1G, MYO5A, MYO9B, NAA15, NAA50, NAAA, NACA, NAE1, NAGK, NAMPT, NANS, NAP1L4, NAPA, NAPG, NAPRT, NARS1, NASP, NAXE, NBEAL2, NCF2, NCF4, NCK1, NCK2, NCKAP1, NCKAP1L, NCKIPSD, NCSTN, NDUFA10, NDUFA13, NDUFA2, NDUFA5, NDUFA6, NDUFA7, NDUFA8, NDUFA9, NDUFAB1, NDUFB1, NDUFB10, NDUFB4, NDUFB5, NDUFB9, NDUFS1, NDUFS2, NDUFS3, NDUFS4, NDUFS5, NDUFS7, NDUFS8, NDUFV1, NDUFV2, NEDD8, NEK9, NENF, NEXN, NFKB1, NGLY1, NHERF1, NHLRC2, NHP2, NIBAN1, NID1, NID2, NIF3L1, NIPSNAP1, NIPSNAP2, NIPSNAP3A, NIT2, NLRX1, NME2, NMI, NMT1, NNT, NOLC1, NONO, NOP56, NOP58, NPC2, NPEPPS, NPLOC4, NPM1, NQO2, NRBP1, NRDC, NSF, NSFL1C, NSUN2, NT5C, NT5C2, NT5C3A, NTPCR, NUBP2, NUCB1, NUCB2, NUCLEOLIN, NUDC, NUDCD2, NUDT2, NUDT21, NUDT3, NUDT5, NUMA1, NUP160, NUP210, NUP54, NUP62, NUP93, NUTF2, OAS2, OCIAD1, OGA, OGDH, OGFR, OGT, OLA1, OPA1, OPTN, OSBP, OSBPL8, OSTF1, OTUB1, OTULIN, OXCT1, OXR1, OXSR1, P3H1, P4HB, PA2G4, PABPC1, PACS1, PACSIN2, PADI4, PAFAH1B1, PAFAH1B2, PAFAH1B3, PAICS, PAIP1, PAK2, PAPSS1, PARK7, PARP1, PARP14, PARVB, PARVG, PAXX, PBDC1, PCBP1, PCBP2, PCCA, PCCB, PCK2, PCMT1, PCNA, PCNP, PCSK6, PCYOX1, PCYOX1L, PDAP1, PDCD10, PDCD4, PDCD6, PDCD6IP, PDE12, PDE3A, PDE5A, PDGFA, PDHA1, PDHB, PDHX, PDIA3, PDIA4, PDIA5, PDIA6, PDK1, PDK3, PDLIM1, PDLIM5, PDLIM7, PDP1, PDS5A, PDS5B, PDXK, PEA15, PEBP1, PECAM1, PEF1, PEPD, PF4, PF4V1, PFAS, PFDN1, PFDN4, PFDN5, PFDN6, PFKL, PFKP, PFN1, PGAM1, PGAM5, PGD, PGK1, PGLS, PGM1, PGM2, PGP, PGRMC1, PGRMC2, PHB1, PHB2, PHGDH, PHKB, PHKG2, PHPT1, PI4KA, PICALM, PIK3CD, PIK3CG, PIK3R1, PIN1, PIP4K2A, PIP4K2C, PITHD1, PITPNA, PITPNB, PKHD1L1, PKM, PKN1, PLA2G4A, PLAA, PLBD1, PLCB2, PLCB3, PLCG2, PLEC, PLEK, PLEKHO2, PLG, PLIN3, PLP2, PLPBP, PLS3, PLXDC2, PLXNB2, PMPCA, PMPCB, PMVK, PNKD, PNP, PNPLA6, POLR2A, POLR2B, POR, POTEJ, PPA1, PPA2, PPBP, PPCS, PPIA, PPIB, PPID, PPIF, PPIL3, PPM1A, PPM1F, PPM1G, PPME1, PPP1CA, PPP1CB, PPP1CC, PPP1R12A, PPP1R14A, PPP1R18, PPP1R7, PPP1R9B, PPP2R1A, PPP3CA, PPP3R1, PPP5C, PPP6C, PPP6R1, PPP6R3, PRAF2, PRCP, PRDX1, PRDX2, PRDX3, PRDX4, PRDX5, PRDX6, PREP, PRF1, PRKACA, PRKACB, PRKAG1, PRKAR1A, PRKAR2A, PRKAR2B, PRKCA, PRKCB, PRKCD, PRKCQ, PRKCSH, PRKD2, PRKDC, PRKG1, PRMT1, PRMT5, PRNP, PROS1, PRPF19, PRPF40A, PRPF6, PRPF8, PRPS1, PRPS2, PRPSAP1, PRPSAP2, PRRC1, PRTFDC1, PRTN3, PRUNE1, PRXL2B, PSAP, PSIP1, PSMA1, PSMA2, PSMA3, PSMA4, PSMA5, PSMA6, PSMA7, PSMB1, PSMB10, PSMB2, PSMB3, PSMB4, PSMB6, PSMB7, PSMB8, PSMB9, PSMC1, PSMC2, PSMC3, PSMC4, PSMC5, PSMC6, PSMD1, PSMD10, PSMD11, PSMD12, PSMD13, PSMD14, PSMD2, PSMD3, PSMD5, PSMD6, PSMD7, PSMD8, PSMD9, PSME1, PSME2, PSME3, PSMF1, PSPC1, PSTPIP1, PSTPIP2, PTBP1, PTER, PTGES2, PTGES3, PTGS1, PTK2, PTK2B, PTMA, PTP4A2, PTPA, PTPN1, PTPN11, PTPN12, PTPN18, PTPN6, PTPN7, PTPRC, PTPRCAP, PTPRJ, PTRHD1, PTTG1IP, PUDP, PUF60, PURA, PURB, PVALB, PXN, PYCARD, PYGB, PYGL, QDPR, QNG1, RAB10, RAB11FIP3, RAB14, RAB18, RAB1A, RAB1B, RAB21, RAB27A, RAB27B, RAB30, RAB32, RAB35, RAB37, RAB3D, RAB3GAP1, RAB3GAP2, RAB4A, RAB4B, RAB5B, RAB5C, RAB6A, RAB6B, RAB7A, RAB8A, RAB8B, RABEP1, RABGAP1, RABGAP1L, RABL6, RAC2, RACK1, RAD23A, RAD23B, RAE1, RALB, RALY, RAN, RANBP1, RANBP2, RANGAP1, RAP1B, RAP1GAP2, RAP1GDS1, RAP2B, RARRES2, RARS1, RASA1, RASA2, RASA3, RASAL3, RASGRP2, RBBP4, RBM12, RBM14, RBM15, RBM17, RBM25, RBM39, RBM8A, RCC1, RCC2, RCN2, RCSD1, RDH11, RDX, RECQL, REEP5, RELA, RELCH, RENBP, RFLNB, RGCC, RGS10, RGS18, RGS6, RHEB, RHOA, RHOC, RHOF, RHOG, RHOT1, RHOT2, RIC8A, RIN3, RIPK1, RIPOR2, RMDN1, RNASEH2A, RNASEL, RNASET2, RNF213, RNH1, RNPEP, RO60, ROCK1, ROCK2, RP2, RPA1, RPA3, RPE, RPIA, RPL10, RPL10A, RPL11, RPL12, RPL13, RPL13A, RPL14, RPL15, RPL17, RPL18, RPL18A, RPL19, RPL21, RPL22, RPL23, RPL23A, RPL24, RPL27, RPL27A, RPL28, RPL3, RPL30, RPL31, RPL32, RPL34, RPL38, RPL4, RPL5, RPL6, RPL7, RPL7A, RPL8, RPL9, RPLP1, RPLP2, RPN1, RPN2, RPRD1B, RPS10, RPS11, RPS12, RPS13, RPS14, RPS15, RPS15A, RPS16, RPS17, RPS18, RPS19, RPS2, RPS20, RPS21, RPS23, RPS24, RPS25, RPS28, RPS3, RPS3A, RPS4X, RPS5, RPS6, RPS6KA1, RPS6KA3, RPS7, RPS8, RPS9, RPSA, RRAS, RRBP1, RSU1, RTCA, RTCB, RTN1, RTN2, RTN3, RTN4, RTRAF, RUFY1, RUVBL1, RUVBL2, S100A10, S100A11, S100A12, S100A4, S100A6, S100A8, S100A9, SACM1L, SAE1, SAFB, SAMHD1, SAMM50, SAP18, SAR1A, SARNP, SART3, SASH3, SBDS, SBF1, SCAMP2, SCAMP3, SCCPDH, SCFD1, SCP2, SCPEP1, SCYL1, SCYL2, SDCBP, SDF2L1, SDHA, SDHB, SEC11A, SEC13, SEC22B, SEC23A, SEC23B, SEC23IP, SEC24A, SEC24B, SEC24C, SEC31A, SEC61A1, SEC62, SELENOH, SELL, SELP, SEMA4D, SERBP1, SERPINA1, SERPINA3, SERPINB1, SERPINB10, SERPINB6, SERPINB8, SERPINB9, SERPINE1, SERPINE2, SERPINH1, SF1, SF3A1, SF3A2, SF3A3, SF3B1, SF3B2, SF3B3, SF3B4, SF3B5, SF3B6, SFPQ, SFXN1, SFXN3, SGTA, SGTB, SH3BGRL, SH3BGRL2, SH3BGRL3, SH3BP1, SH3GL1, SH3GLB1, SH3GLB2, SH3KBP1, SHMT2, SIRT2, SKAP1, SKAP2, SKIC3, SKIC8, SKP1, SLAIN2, SLC25A1, SLC25A11, SLC25A12, SLC25A13, SLC25A20, SLC25A24, SLC25A3, SLC25A5, SLC27A4, SLC35A4, SLC3A2, SLC44A1, SLC44A2, SLC4A1, SLC9A9, SLFN14, SLFN5, SLK, SLMAP, SMAP2, SMARCE1, SMC1A, SMC3, SMCHD1, SMDT1, SMS, SMU1, SNAP23, SNAP29, SNAPIN, SNCA, SND1, SNRNP200, SNRNP70, SNRPA, SNRPA1, SNRPB2, SNRPD1, SNRPD2, SNRPD3, SNRPE, SNTB1, SNU13, SNX1, SNX12, SNX17, SNX2, SNX27, SNX3, SNX5, SNX6, SNX9, SOD1, SOD2, SON, SORD, SP100, SPAG9, SPARC, SPCS2, SPCS3, SPECC1, SPTA1, SPTAN1, SPTB, SPTBN1, SPTLC1, SQOR, SRC, SRGN, SRI, SRP14, SRP72, SRP9, SRPRA, SRPRB, SRRT, SRSF1, SRSF10, SRSF11, SRSF2, SRSF3, SRSF6, SRSF7, SRSF9, SSB, SSBP1, SSR1, SSR4, SSRP1, STAG2, STAM2, STAT1, STAT2, STAT3, STAT5B, STAT6, STIM1, STING1, STIP1, STK10, STK24, STK26, STK38, STK39, STK4, STMN1, STOM, STOML2, STON2, STRAP, STRN, STRN4, STT3A, STT3B, STX11, STX12, STX18, STX4, STX7, STXBP2, STXBP3, STXBP5, SUB1, SUCLA2, SUCLG1, SUCLG2, SUGT1, SUMF2, SUMO2, SUN2, SURF4, SUSD1, SWAP70, SYK, SYMPK, SYNE1, SYNGR2, SYTL4, TAB1, TACC1, TAF15, TAGLN2, TALDO1, TANGO2, TAOK3, TAP1, TAP2, TAPBP, TARDBP, TARS1, TBC1D10B, TBC1D13, TBC1D15, TBC1D23, TBC1D9B, TBCA, TBCB, TBCD, TBCE, TBXAS1, TC2N, TCEA1, TCERG1, TCIRG1, TCOF1, TCP1, TDRP, TECR, TES, TESC, TEX10, TEX264, TF, TFAM, TFRC, TGFB1, TGFB1I1, THBS1, THEMIS2, THOC2, THRAP3, THUMPD1, TIMM44, TIMM50, TIMM9, TIMP1, TIPE2, TIPRL, TJP2, TKFC, TKT, TLN1, TLN2, TM9SF2, TM9SF4, TMBIM1, TMED10, TMED2, TMED7, TMED8, TMED9, TMEM109, TMEM205, TMEM43, TMEM63A, TMOD3, TMPO, TMSB4X, TMT1A, TMX1, TMX3, TNFAIP8, TNPO1, TNPO3, TOLLIP, TOM1, TOM1L2, TOMM20, TOMM22, TOMM34, TOMM6, TOMM70, TOP1, TOP2B, TOR1A, TOR1AIP1, TOR4A, TPD52, TPD52L2, TPI1, TPM3, TPM4, TPMT, TPP1, TPP2, TPR, TPRKB, TPT1, TRA2B, TRAF3IP3, TRAP1, TRAPPC3, TRAPPC4, TREML1, TRIM21, TRIM25, TRIM28, TRIM58, TRIP10, TRIR, TRMT112, TRPC6, TSC22D3, TSG101, TSLIG3B, TSN, TSNAX, TSPAN14, TSPAN33, TSPO, TST, TSTD1, TTC27, TTLL12, TTR, TUBA4A, TUBA8, TUBB, TUBB1, TUBB8, TUFM, TWF2, TXN, TXNDC12, TXNDC17, TXNDC5, TXNL1, TXNRD1, TXNRD2, TYMP, U2AF2, UACA, UBA1, UBA2, UBA3, UBA5, UBA6, UBA7, UBAC1, UBAP1, UBASH3B, UBE2F, UBE2G1, UBE2H, UBE2I, UBE2J1, UBE2K, UBE2L3, UBE2L6, UBE2M, UBE2O, UBE2V1, UBE3A, UBE3C, UBE4A, UBL4A, UBLCP1, UBR4, UBTF, UBXN6, UCHL3, UCHL5, UFC1, UFD1, UFL1, UGGT1, UGP2, UMPS, UNC13D, UNC45A, UPF1, UQCRB, UQCRC1, UQCRC2, UQCRQ, UROD, USO1, USP14, USP15, USP24, USP4, USP47, USP5, USP7, UTRN, VAMP7, VAMP8, VAPA, VAPB, VARS1, VASP, VAT1, VAV1, VAV3, VBP1, VCL, VCP, VDAC1, VDAC2, VDAC3, VEGFC, VIM, VPS11, VPS13A, VPS13C, VPS16, VPS18, VPS25, VPS26B, VPS29, VPS33A, VPS33B, VPS35, VPS39, VPS45, VPS4A, VPS4B, VSIR, VTA1, VTN, VWA5A, VWF, WARS1, WAS, WASF2, WASHC4, WBP2, WDFY1, WDFY4, WDR1, WDR11, WDR18, WDR36, WDR37, WDR44, WIPI2, WNK1, XPNPEP1, XPO1, XPO7, XRCC5, XRCC6, XRN2, YARS1, YES1, YKT6, YWHAB, YWHAE, YWHAG, YWHAH, YWHAQ, YWHAZ, ZAP70, ZC3HAV1, ZMPSTE24, ZYX, ZZEF1

Column: MDS-37-1004-s014.xlsx-C-Unnamed_1
Caption: Table S3  Click here for additional data file
Genes (14): DENND4B, FKBP15, LMBRD1, LRRFIP2, MPHOSPH8, MYCBP2, P2RX4, PLEC, PRCC, SGK3, SNTB1, SRRM2, TRIP12, UNC13D
